Gene lists read by software from the paper's tables and supplementary files (Rummagene). Names were converted to human gene symbols, whatever the organism studied; row order is not kept.

Genes (85): RTP4, ISG15, GRAMD1A, PTGER4, GZMK, RGS1, DAPK2, GIMAP1, SH2D2A, UCP2, DTX1, GNG2, TNFRSF1B, CCL5, VMP1, ARHGAP9, PSMB8, CCL3, STK17B, PDCD1, CD82, CD8A, EFHD2, BCL2A1, TAP2, CD3E, CD7, ARMC7, TOX, ABI3, HSPA5, GLRX, PLAAT3, ITPKB, CD160, HLA-A, IL21R, PRDX5, EIF4A2, PSME1, PLAC8, DUSP2, RGS3, AKNA, SLC3A2, STAT1, ENTREP3, GIMAP6, FASLG, MXD4, RGS2, CBX4, PFDN5, ITK, GZMB, LAX1, GIMAP7, CD27, FOXN3, ID2, NR4A2, MBNL1, SHISA5, PRKCH, CXCR6, CD3G, CST7, GZMA, KIAA1671, TAPBPL, RUNX3, TAPBP, CCL4, PSMB10, LRRK1, PTPN22, HCST, ZBP1, PTPN18, SIPA1, ARL6IP1, ADAM19, FYN, CD164, IFIT3
Column: Table_2.xlsx-Table_S8-Table_S8_Cell_exhaustion_response_genes_and_cexhaustion_markers_related_to_Fig_2_and_3
Caption: covered various immune cell types in the respiratory system ( Figures 1C, D , **S2, 3**)  Click here for additional data file

Genes (7): CD80, KLRG1, TIGIT, BTLA, CTLA4, LAG3, CD200
Column: Table_2.xlsx-Table_S8-Unnamed_1
Caption: covered various immune cell types in the respiratory system ( Figures 1C, D , **S2, 3**)  Click here for additional data file

Genes (201): RIPK2, MET, HPN, CLEC5A, NMUR1, NPFFR2, AQP9, CCL20, SELE, SLC31A2, IL6, SLC4A4, IL1A, CMKLR1, NFKBIA, SERPINE1, SCARF1, MARCO, IL12B, RNF144B, IRAK2, CXCL6, IL4R, GPR132, CXCR6, CSF3, MSR1, SGMS2, PTPRE, LCP2, NOD2, AXL, KCNA3, TNFRSF1B, SELL, BDKRB1, KCNMB2, NLRP3, GNA15, RASGRP1, SLC31A1, CD69, GNAI3, VIP, INHBA, LPAR1, CSF1, MEP1A, PTAFR, CD48, CALCRL, SPHK1, LCK, SLC7A1, CCL2, SRI, IL15, HIF1A, PVR, PDPN, IL18R1, OLR1, CCL5, APLNR, TNFAIP6, TPBG, IFNAR1, CCL22, TLR1, GPC3, GP1BA, LAMP3, IFNGR2, ADORA2B, AHR, SLAMF1, HRH1, ICAM4, RGS1, ACVR1B, OSM, P2RY2, IL1B, TNFRSF9, BST2, TLR3, TAPBP, P2RX4, PIK3R5, GCH1, STAB1, ROS1, KIF1B, ATP2B1, IFITM1, TACR3, TLR2, CD40, TACR1, GPR183, CD55, FZD5, OPRK1, PTGER2, EDN1, TIMP1, TNFSF10, IRF1, SEMA4D, PLAUR, MYC, BEST1, EMP3, RGS16, CDKN1A, NMI, IL18, NFKB1, ITGB3, PCDH7, EIF2AK2, CXCL8, CX3CL1, ICAM1, SLC11A2, SLC28A2, IL1R1, ADM, IL18RAP, EBI3, CD14, TNFSF15, RHOG, ICOSLG, PTGER4, IL15RA, IL10RA, CXCL11, ACVR2A, LY6E, PSEN1, CCRL2, SCN1B, ITGB8, IL2RB, CYBB, IL10, LYN, PDE4B, KCNJ2, CCR7, CHST2, HAS2, CCL24, ATP2C1, BTG2, CD82, ABI1, NDP, EREG, C5AR1, CCL7, TNFSF14, ABCA1, CXCL10, P2RX7, KLF6, DCBLD2, LDLR, CD70, LTA, NAMPT, HBEGF, F3, ATP2A2, LIF, MEFV, PROK2, FPR1, ADGRE1, MXD1, C3AR1, IRF7, IL7R, CXCL9, FFAR2, SLC7A2, SLC1A2, RELA, PTGIR, RAF1, RTP4, ADRM1, SELENOS, ITGA5, TNFSF9, OSMR, CSF3R, MMP14, GABBR1, CCL17
Column: Table_2.xlsx-Table_S9-Table_S9_Inflammatory_genes_and_cytokine_score_related_to_Figure_6_Figures_S15
Caption: covered various immune cell types in the respiratory system ( Figures 1C, D , **S2, 3**)  Click here for additional data file

Genes (142): TSC1, TNFSF4, PF4V1, IFNL1, INHBE, MIF, IFNB1, CCL4L2, CCL4, IL18R1, IL17C, IL5, TNFSF13B, GDF11, CCL7, CXCL16, XCL2, TNFSF8, XCL1, TAFA2, CCL27, CXCL12, LIF, GH1, BMP8B, IL2RA, TNFSF13, SCYL3, BMP7, IFNW1, FGF18, IL7, CCL3, CCL28, INHBA, TGFB1, CCL20, CXCL10, TSLP, TGFA, FGF13, OSM, SCYL1, IL24, IL1B, FGF19, PDGFB, TNF, FGF9, IL15, TXLNA, VEGFC, TAFA1, IL4, IL23R, SPP1, LTA, TNFSF12, CSF1, IL20, PPBP, LTB, IL13, IL10, IL6, GDF15, CXCL8, FGF11, IL27, CLCF1, CXCL5, CCL2, AMH, EBI3, CXCL6, BMP3, TNFSF9, CERS1, CXCL2, CXCL9, VEGFA, TPO, IFNA2, IL33, EDA, CCL11, TNFSF14, CCL18, IL12A, CD70, BMP4, FGF22, CSF2, PDGFC, IL32, IFNG, IL26, PDGFD, TGFB2, IL2, CD40LG, CCL5, CXCL1, CSF3, FGF7, FASLG, IL1A, VEGFB, IL12RB2, CCL3L1, CCL23, GDF9, CCL16, SCYL2, BMP6, IL16, TNFSF11, HGF, PDGFA, TGFB3, CCL25, CCL17, IL21, GDF10, IL18, FGF23, IL23A, IL1RN, CCL19, CCL22, IL12RB1, IFNA1, HBEGF, FGF2, CXCL11, GDF7, IL22, TNFSF10, CCL8, CXCL3, PF4, IGF1
Column: Table_2.xlsx-Table_S9-Unnamed_1
Caption: covered various immune cell types in the respiratory system ( Figures 1C, D , **S2, 3**)  Click here for additional data file

Paper: PMC10331301
